Source: Rummagene, which extracts columns of genes from supplementary tables. Genes are given as human symbols even where the study used another organism, and not in the table's order.

Genes (1166): SUN2, FAM219A, FLYWCH1, SLC9A5, CASKIN1, SUPT5H, MAPT, ECM1, DROSHA, KLF8, MAN1B1, FBXO16, TRIM67, FMN1, RETSAT, CDKL2, RNF113A, TUFT1, PIDD1, FUT7, ADAM20, FBXO22, SMPD3, FAM163A, FAM209B, ELAVL3, FDXR, AP2A1, GOLGA2, SRCIN1, SLC46A3, GPAT4, NPRL2, ROGDI, USE1, CRTAC1, L1CAM, CKMT1A, HES7, DLGAP1, CAGE1, PRSS53, CLEC16A, WBP2, MISP3, CCDC92, RAB6B, IFT172, UNC79, CACNB1, ECSIT, EOLA1, MYL7, PCDH8, PDCD2L, ABCC11, PLPPR1, HCRTR1, KIF5A, PDXDC1, TMC3, ERCC5, TMEM151A, LAT, MGAM, NXF1, ZNF37A, PSCA, MAST1, ADAM12, KLHL17, GALK2, CABP1, MED8, SELENOM, NCAPH2, TMEM81, SNCB, ANKRD37, ACRBP, OSBPL7, DNAJC4, B4GALNT1, NFS1, CAPN3, SPSB1, GRIK5, MUC19, LPXN, UBAP2, TNFRSF10C, ZSWIM8, CLK3, PLPP7, BLACAT1, ATG101, CRHR2, NAP1L2, ZNF433, CAPN1, ASIC3, BBC3, VWA5B2, LYPD5, C16orf95, C22orf42, FLII, F2, RABGGTA, NDUFAF6, FEZ1, TBC1D30, CLIP3, CTSA, DYM, CABIN1, ELP1, CLCN2, ABCA2, COA8, KRT222, CYB5D1, DISP2, CRHR1, B3GAT1, CASZ1, EEF1A2, GADD45B, LINGO1, COX19, PNMA6A, ZC3H12D, ZGLP1, SULT4A1, ZNF408, TYW1B, SPRED3, SMIM29, TAS2R3, ACAT1, SERGEF, INPP5K, CCDC24, PITPNM2, PIM3, RUBCN, SOBP, AOC2, TTC34, ADAMTS17, SIRT2, PCGF1, KLHL18, VPS13D, AP2M1, ZNF460, HRAS, IER3, ZNF490, GDPD3, IRF8, LIN7B, RAD52, NOL3, TAS1R3, IGFALS, UVRAG, GPX3, IER2, IRX5, OCEL1, EHBP1, SPRY4, CYP4X1, JOSD2, RPP25, SLC68A1, GPRASP1, ADORA2A, HSPA1L, HSD17B1, UTP25, RALGDS, FAM43B, VSNL1, GPRIN2, ABCB9, PCDHGA12, ENDOV, KDM3A, MIMS1, SLC50A1, TMEM38A, NARF, SFSWAP, CTXN2, HMX2, GP5, CHRNB1, RRAD, AMIGO2, CLEC11A, ACHE, TFE3, SCG3, CHRNB3, ANO8, PHLDB3, VAMP2, CNTNAP1, CDIP1, DENND5A, NR0B1, UPP1, ACOT7, FUT6, MINK1, SNX32, GAS2L2, XPO6, NPR3, SPSB3, DDT, SNAP91, HAGHL, FN3K, TMEM179, NPIPA8, ALOXE3, MEGF11, PCDHGC5, SETD3, DHRS2, PRKCB, AP5Z1, MCOLN1, ZNF879, LRTM3, CHRM2, CHD8, RAB3A, EIF2B2, PAN2, CBX7, STN1, MTMR7, ZNF394, GPX1, COX17, FBXL8, CORO2B, NDEL1, MZT2A, PNMA6F, ZNG1F, MAP3K13, SLC2A11, MYRIP, CHRNE, NRN1, NAGS, TAC3, TMEM74B, DGCR6, EVI5L, SPTAN1, ATP1A3, C4orf50, RBFOX1, JAK1, DDX25, TMEM266, ZNF79, SCN4B, NAPB, PARP6, DEGS2, DYNC1I1, ADORA1, LACTB, RNF19B, CKMT1B, CEND1, KCNN2, AFF2, KDM4B, MED15, PABPC1L2B, CCDC87, MADD, FAM185A, PMEL, CDK5R2, HERC1, FGF11, GAS6, VPS33B, KCNC3, ZNF296, KIFAP3, FTH1, ACP5, SLC46A1, ACTN2, SPTBN2, KIF21B, DBNDD1, C19orf38, GDPD5, CEBPA, NSG2, GPR35, PER3, SGK1, RTN2, ENTPD6, GSTO2, AHNAK2, HCFC1R1, OGFOD2, COPG1, ADAMTS13, LZTS3, HACL2, CNGA4, NKX1-2, BRME1, LPIN1, GALNT8, KLLN, JPH4, PMS2, H2BC15, MGAT4B, RIPOR1, SYNJ1, REEP2, SIRT4, HLA-C, ALDOA, PPP2R5B, TRIO, NEURL1, MCF2L2, ZNF692, ATP6V1H, NAV1, RASGEF1A, SRA1, NEDD4L, VAMP1, FABP6, SGIP1, ATCAY, CLPB, OVGP1, SRRM3, SERINC4, ABCD1, MLXIPL, TUBGCP2, KCNK12, TAS2R46, RNF112, MAP3K10, HIVEP3, DEF8, NANS, PCDHGB5, GPR153, TGM1, GRAMD2A, GPR12, MMP10, MYO1A, CDHR1, SPOCK1, HMX3, CHFR, NBEAL2, CLCN7, HSF4, ADAM8, BAIAP2L2, PTPRN2, SCN1B, ERFL, MAP4K1, GNB3, PITHD1, HEY1, SHC2, FMNL1, CHD5, MRTFA, DNM3, SPAG4, ARFGEF3, RRH, KCND1, SLC25A41, SEZ6, AMER3, PALM, IGSF22, TPBGL, SLC8A3, ZNF157, STXBP1, HBEGF, ACTL6B, UAP1L1, PFKFB4, PI4KA, HGS, NOL6, RAB11FIP5, PPME1, ABCA7, DUSP4, MAPK3, NHSL3, ADGRL1, RBFOX3, PLXNB2, ONECUT1, ETFB, PRR14, DOCK11, ZFAND2B, CACNG2, JAKMIP3, CNNM2, FLT3, PSMG4, NOTCH4, RASSF5, ZNF783, STPG2, CAPN11, COG3, PARP3, KCNH7, BRSK1, CPNE9, NDRG4, MIB2, BLCAP, RASGRF1, CYTH1, LSMEM1, CDH15, PDHX, ZNF337, ZNF34, C17orf100, C1orf74, RBKS, ZFYVE1, CPE, KIFC2, TUBB2A, FTL, PPIP5K1, CYP1A1, RNF208, COMTD1, CPEB1, TRPV1, ANK1, FGFR4, ANKRD31, F12, LHFPL4, CHGB, ST8SIA3, MAB21L2, CATSPERZ, IMPDH1, SPTB, DDX49, EPS8L2, KLC2, C19orf25, H2BC26, PMFBP1, JMJD6, OLFM1, ATG9B, MAPK12, CAMKK1, VDAC3, FOS, CNBD2, SCRT1, SEPTIN1, TG, DUSP1, KLC3, BDNF, GPR162, COL11A2, FBXL16, GLB1L3, TRIM72, KCNIP2, TIGD6, MYT1L, PCNX2, MPP2, HTR1B, LHFPL5, SNAI1, PELO, PCDHGA11, MCEE, GRAP, UBR4, SPIRE2, GPI, BEGAIN, HOXA4, TAS2R30, ARRDC3, OSBPL2, MAPRE3, SYT3, TRPM4, GGT1, PCLO, RAB33A, HELQ, SUSD4, AP3B2, IFT20, COXFA4L2, KREMEN2, OAT, FAM50A, DYNC2I1, SLC7A14, CIITA, NPIPB11, CCDC88B, FBXO44, ANKS3, VPS37D, ENPP5, GNAT1, CSF2RA, BSCL2, DTX1, SLC17A7, ADGRB1, CYP21A2, SYT4, FSTL3, MAFF, YPEL3, MDM2, NCAM2, NT5M, ABCA12, BICDL1, CLIP2, MAP3K9, NAT16, DNASE1L2, RTN4IP1, HOMER2, HOXC5, FAM81A, GPR139, KIF1A, TEX29, FAM20C, ELOVL3, RASD1, TPK1, B3GNT4, PNPLA6, IQSEC2, TTBK1, CAMTA2, ABLIM3, CALY, SLC16A6, HDAC10, HS3ST2, NAGK, ZNF622, INMT, GRK1, AOC3, CDK16, NPPC, TCAP, SRRM5, MYC, SRPK3, NDRG1, PPP2R2D, CSMD2, HIP1R, PINK1, PCDH10, HSPA2, PLK2, GUK1, GNAO1, LBX2, FRS3, ABCC8, BIK, STOML1, RASGRP2, C19orf47, ELMOD3, HSPA6, CYSRT1, RAI2, SLC35E4, NCKIPSD, EPAS1, MAD1L1, VGF, TVP23A, ISCU, MNT, ASTN2, ANKRD24, CYFIP2, TFR2, DRC5, PXDNL, SEC11C, LYNX1, PTPN5, NLRP12, PDE4A, GMPPB, DHH, APBB3, PTCHD4, OPTN, MRO, GRIPAP1, RELL2, ASPHD1, PLCH2, TMEM145, ABCC5, CNRIP1, CARMIL3, C20orf204, NAPSA, NALCN, SYN2, TNK2, SHANK1, BCL3, PAPPA2, TNFSF9, SH3BP5, FBXO41, TSPYL2, ONECUT3, CACNA1B, PAPOLB, EDA2R, PPP1R15A, SEZ6L2, FOXK2, KCNJ9, KLK14, ZKSCAN5, GFPT2, DLGAP3, HTR5A, VWC2L, JPH3, SNRPN, PDE4C, IQSEC3, NANOS1, STRC, WIPF3, FGF17, GJD2, ZSCAN1, NUTM1, DUSP26, PANX2, DMTN, NSUN5, SLC6A8, WDR45B, IMPG1, PPP1R3F, TTC9B, PNCK, CAMK2N2, AMZ1, RND1, SACK1G, NAPA, GDF15, MAP7D2, APBB1, PPP6R1, FSD1, CES3, UFSP1, RIMKLA, ASAH1, UNC13A, SYP, RIMS4, EXOC3L1, H2AC25, ACD, SCAPER, PPFIA3, PCDHA11, MYOZ1, BLOC1S2, SQSTM1, TCF15, BTNL9, PLA2G4C, SLC7A9, C2, SCN3B, AP1S1, MMP24, PPFIA4, GDNF, PHF1, ACSS2, CCDC154, STX1B, PEG3, ATG13, HK1, SEPHS2, NBPF20, SLC25A25, MAP1LC3B, GTPBP3, CEP250, NACAD, CFP, APOE, PENK, SPEGNB, FAM241B, DOHH, FBXO31, ZNF248, ASPRV1, FCHO1, ANKRD13D, MISP, TOM1, KCNT1, ARHGDIG, GOLGA7B, DPP7, OPRL1, ENO2, SCN2B, BRI3, PPP1R13B, MAP3K12, PLB1, SAMD14, MTCH1, CRYAB, IRS2, FNBP1, PDE2A, MARCHF4, ZNF454, CLEC3B, OPRD1, ZXDA, STX4, RMND1, PSD, RUFY2, MAFB, SLC6A15, DLGAP2, WDR7, RNF123, LEMD1, CACNA1A, GPR179, GPR61, EPHA10, KLF2, SMAP2, OSBP2, LHX6, LIMK2, XPR1, SV2A, ZNF540, CAMSAP3, BIN1, HEPACAM, HSPA1A, GRIA4, PHLDA3, GBF1, CDIPT, JSRP1, PPP3CC, RNF157, ALOX12B, POMT1, SELENOV, ONECUT2, UBE2O, GON4L, BHLHE41, ST3GAL1, NPAS4, STKLD1, MRNIP, LRRTM3, MYO18A, CEP104, PELI3, YIF1A, SEMA4B, SCN2A, OSGIN1, ZNF470, HLA-B, TCERG1L, PWWP2B, C9orf153, NMNAT2, PXN, CDKN2D, TPPP, PLK5, PRRG2, CEP170B, CTIF, FAM13C, HSD17B14, ISLR2, SEMA3F, STX1A, GLS2, TBC1D17, UBAP1L, JAKMIP1, MROH1, PLXDC1, ALKBH6, TIPE3, PRLHR, VAT1, ATP6V0A1, IFITM10, BHLHE40, GNG3, UCHL1, CD226, SNAP25, AJM1, GLT1D1, MORC2, PDPK1, NRXN2, TUNAR, TXNL4B, SEMA7A, CACNA2D3, ZNF335, GOLGA3, DNAJC13, PML, TMEM271, LIF, CEBPB, ABCB6, GRIA3, COL20A1, DTNB, CEP89, TIGD7, PCBP3, TRIM3, KHDRBS3, RGS9BP, RITA1, NABP2, ELAVL4, H2BC8, HOOK2, JUNB, BRICD5, N4BP3, USP31, RENBP, GRIP2, LONRF3, NPIPB12, LRRC55, PTPRN, FOSB, SLC10A5, HOXD3, GPRIN1, ABCG4, TCHH, CXCR4, CES1, ZZEF1, CACNA1E, TSLIG3C, VSTM2A, ZFYVE19, CATSPERG, PRKCZ, THAP8, NUDT17, GOLT1A, MYCBPAP, PITPNC1, INPP5J, PLA2G4B, PTPRU, TUBG2, NEFH, SPOCK2, BEX2, LSMEM2, MANBA, OLFM2, ACSL6, NTAN1, WDR37, H2AC8, CDK2AP2, FAAH, STMN4, NPIPB6, CACNG7, CARMIL2, PRRT4, MAP4K2, ARRDC2, PCDHGA5, ZNF517, CNGA3, KCNK3, CLDN9, RUSC1, PLK3, AKR1C1, FAM78B, ZDHHC11B, PRKAB2, CFAP97D1, DNAJB2, SLC1A6, STARD5, ENTPD3, HOXB5, NRG3, LRRD1, UTP6, STX3, FBXO2, RHEBL1, MAPK11, ETS2, RSPO4, PFKFB3, TMCC2, TMEM130, DUSP7, TMEM63C, LIN37, AKAP6, TLCD3B, CABYR, BBS9, TRIM46, NPIPA7, SLC37A3, P2RY11, SIK1, MAST2, IGLON5, ZNF525, HS3ST4, ZC2HC1C, ARG2, FCRLB, KLC4, ADM2, SART1, MXD1, KCNK4, MAP1LC3A, PDE4DIP, AARS2, COL7A1, ITGA3, SPRYD3, SCAMP5, CFAP251, WDR74, CDKN1A, TMEM240, OLFM3, CPNE7, SEC61A2, NIM1K, IRX3, SPACDR, PDE6G, BCAT2, DGKG, TUBA4A, GALNT14, HCN2, RNFT2, TMCC1, JAG2, ABHD14A-ACY1, GPR158, HDAC5, CHST5, CREB3, TOLLIP, ERAS, PLPPR2, STARD10, GDAP1L1, PSMD2, MATK, LRP1, LMTK3, KIF5C, CELF5, HKDC1, DRD2, GALNT9, PABPC1L2A, SYNGR3, PFKP, KCNAB2, SFXN3, USP35, GRIN2C, NRG1, PPP1R37, ANO7, MAPK8IP2, CCSER2, WNK4, SLC2A3, MUC3A, RCE1, LRSAM1, CLTCL1, SCX, QRICH2, CCDC60, PICK1, PTGES3L, GARIN4, PBX3, ETNK2, GNAZ, PRPF40B, SDHAF1, ARHGAP36, SYCE3, FAM184B, TRAF7, ICA1, PLPP4, CLTB, SESN1, NYAP1, CCDC62, GADD45A, ARHGAP44, COX14, EPS15L1, RUSC2, NR1D1, MMP24OS, SFMBT2, NPTXR, HK3, SNORC, AZIN2, TTC21A, PFDN2, SYN1, CADPS, RAB3IL1, MESP1, SLC8A2, PCSK7, RUNDC3A, RTBDN, ANKRD34A, CD274, NOL4, RGMB, CCR10, TOP6BL, TCEAL2, GDF9, FAIM2, CATSPER2, NWD1, ARMH1, FRY, CELSR3, SLC12A5, KLHL29, APBA1, YDJC, GOSR2, EEF1AKMT4, JADE2, SPP1, ENHO, CXXC5, KCNH2, ADD2, DEDD2, STX5, DNASE1, ADAM21, CHRNB2, ATP4A, SMIM11, HSF1, SLC9A7, ATP6V1G2, HID1, KCNN1, LYG1, PTPRE, E4F1, CHST8, TBX6, ZNF132, BEX5, CELF6, VKORC1, AP3D1, LCMT1, ARC
Column: NIHMS2069122-supplement-5.xlsx-TableS3E-Unnamed_35

Genes (604): SLCO5A1, GABBR1, TMEM132A, CMC1, SNRNP27, INA, MARCHF11, GPC5, PLP1, UBC, NDUFV1, NCKAP1L, SSBP4, CCDC25, PARD3, KCNC2, KCNJ3, MLLT3, POLR2C, TSPAN13, NEFL, HERC2, TAFA1, NPDC1, SUPT16H, HSF4, HAX1, MAT2A, MCC, CCDC7, UBL3, LRBA, CUL4B, COX4I1, USP2, GLUD1, LYRM7, SGCZ, MIA2, ULK3, ZDHHC11B, EFHD2, BACH2, BAX, CNTN5, TPT1, CSMD1, COL9A3, NAP1L3, SSH3, NPAS3, SOHLH1, RAD50, ERBB4, LRP8, CCT8L2, CALY, MID1, SCOC, TMOD2, PPP1R35, SLC16A7, CCDC171, UHMK1, NIPAL3, ZBTB41, SPRTN, C14orf132, LPP, GRAMD1B, PTPN14, KIF1A, MT-CO2, RNASEK, PCP4, TUBA4A, HSD11B1, GUCY1A2, MARCHF1, ETV1, QTRT1, LRRTM3, KIFC2, WDR82, MT-ND4L, BTNL9, PCLO, SLC25A13, NCS1, TENM4, STAT4, GALNTL6, CTBS, MT-ND2, PRKDC, MAP1LC3B, ARHGEF17, MGST1, SLC22A1, PRKCA, STX1A, USP9X, STAT1, VPS8, SURF2, PTPRZ1, PTN, CLU, MZT2B, PPP4R4, SCRG1, RHPN1, SNRNP70, EXD3, RAB3C, IFI6, GPR26, EEIG2, ARHGAP5, LRTM1, PDE4D, ABCB1, TAF1C, MAPK1, ABCD2, ZNF638, DCTN3, MIB2, FGF14, NOVA2, CDK5RAP3, DYNLRB1, RTN3, LRRTM4, FASTKD4, GRIK2, PIH1D2, COL5A2, GREB1L, ZBTB44, ZNF827, ANKRD9, NFIB, LSAMP, TWF2, ETNK1, HSF1, CSN1S1, FANCG, RAB3B, THUMPD1, GATD3, AURKAIP1, ERMARD, CCDC30, ZNF780A, SYT4, ROBO2, FTH1, MYO7A, IDS, ENDOG, UBXN2B, ISCU, CCDC192, SV2B, HP1BP3, WDR7, CC2D1B, TIMP2, MT-CO1, PLEKHH3, ADCY9, GABARAP, TRAF3IP2, PPOX, ATP5MC1, POLR3F, NDUFB7, GRIP1, RNPEPL1, HES4, ZNRF1, CHTF18, RBM19, UPP2, IKBKB, GPC1, PAPPA, DUSP1, ARPC1B, DMXL2, SLC35F5, ZNF83, TSSC4, COXFA4, KIAA0930, IFIT1, DRAP1, MAP1B, SPEF1, DOCK7, SNTG2, SLC25A21, AP5Z1, CRIM1, PKD1, TUBGCP2, TUBA1B, HNRNPL, NFATC2IP, EHBP1, EIF4EBP3, BRICD5, SLC36A4, ZNF263, ALAD, PLXDC2, EPHA6, RBM4B, ZNF804B, C1orf122, TLL1, USP3, PCDHB7, ENO2, ABTB2, TRIP4, CALD1, RAB26, GTF2A1, RFTN1, PIP4K2B, NME9, WDR27, GCSAML, PUM1, MED31, FAT3, COIL, ATP5MF, XRN1, ROS1, PNISR, MT-ND5, GOLGA8B, DNAH14, PEX6, KIF17, CHN1, CES4A, PIN1, IL6ST, SRSF7, ASPHD1, RAE1, GIPC1, ABCA5, PILRB, PRKAR1B, CDHR3, RTL1, SF1, GABPB2, MT-ATP6, ACAP3, PACC1, SCRN2, ZFPM2, RPAIN, GREM2, KIFAP3, ECM1, SC5D, CYP46A1, FTO, RPL26, BCL2, TNFRSF25, WDR17, NOXA1, S100A6, TMEM191C, KCNB1, USP6NL, SLC35A1, CORO6, NOX4, DPP7, TMEM268, MPP7, ARHGAP29, ARL4D, KHDRBS3, MAP1LC3A, KRCC1, SEZ6L2, DLG5, NDST3, CSMD3, ACSL6, ERCC6, SRSF5, ZNF595, GUCY1B1, GDE1, RPS25, RREB1, KIF6, YWHAG, KCNJ4, LRFN5, OSBPL3, VMA21, ZNF552, RAB5IF, PRNP, LIMK1, PHF11, DMGDH, PSMD7, CLCN7, SERINC3, ESRRG, PTPRD, SH3D19, ODF2, PPIA, SCAND1, CNTN3, PDE4DIP, TSPYL4, MYD88, NEFH, NUCLEOLIN, PNMA8A, EYA4, GNPDA2, PLEKHM3, KCNH7, HMGN3, SPTBN1, CORIN, BIN1, WIPF3, CAMTA2, RELL2, SACS, C19orf53, MX1, SLC48A1, VGF, SLC7A14, SSBP3, CLEC11A, NPAT, BTG3, GPX4, REX1BD, NDUFA13, PRKCH, POFUT3, ZBED3, ADAMTSL3, DLGAP2, DHDDS, FYRD1, NALF1, VIRMA, ZFP69B, TUBGCP5, BAALC, CABP1, PDZRN4, CMIP, CDK10, FANCM, SORT1, NPIPA1, CENPT, TTN, LIPA, PRSS23, AKAP9, KIAA1217, ALDH1A3, FREM2, GABRA5, USP36, PCDH10, SPON2, GALNT13, MAS1, LENG8, PSMB3, LIMA1, CYP3A5, KNTC1, CKB, RAB3GAP1, ADD3, PHYHIP, CAMK2N1, CRACD, SNURF, MAP1A, RPP21, OCA2, TSHZ1, NPTN, ZNF138, UQCR10, ZFTRAF1, TLE2, RGS11, MT-ND3, MT-CO3, LENG9, ZNF107, PCDHA5, RNF11, ADAM22, ESF1, SPSB3, ITFG1, TTC39C, SORBS2, MT-ND1, PROS1, COX5B, SAT2, KITLG, BPTF, KLHL9, NRBP2, ATXN7L3, MYO5A, MEGF9, AGPAT5, SYT2, COX6B1, CKMT1B, FOXO1, LAMA2, HSP90AB1, PLXNA3, TXK, KCNH3, ATP5MJ, NR4A1, MFF, MT-ATP8, HDAC6, NPIPB5, NRG3, IER5, TRPC4AP, HIPK3, UQCR11, ABCA6, HIC2, TARS2, ITGA8, SIK2, NEDD1, UNC5D, NSF, KHDRBS2, IAH1, LMBRD2, CNTN1, BMPER, COX7C, LPIN1, JAG2, FAM153A, TMEM47, RUNX2, NEFM, MT-CYB, NCOA7, NRG4, FBXL6, SYNC, NDUFS7, CHRM3, PCNT, LIN54, MZT2A, NWD2, RASL10A, ZFAND2B, RNMT, PNMA2, MT-ND4, RPL3, DCC, SYNM, ABCG2, NMT2, BEX3, LARGE1, SPATA7, ZNHIT1, BEX1, SLC9A7, E2F4, C1orf56, FABP6, SYT1, ADGRL3, PIGT, NME2, DDX39B, DSG2, ADCYAP1, SLC14A2, SGSM2, SLC25A29, PIP5K1B, DDR2, IGFBP3, SLC35F1, POLR1F, RHBDL1, KCTD16, TCF25, PEG10, ELAVL4, PLCL1, ZBTB11, GPAT3, ATG4B, OXLD1, ADCY1, DOK6, PPP2R1A, ABHD13, PKDCC, RO60, PTPN13, CEP192, CDH9, FAM168A, CALM1, CTTN, PTEN, CSGALNACT1, PHB1, CALM2, NRP2, GFRA1, IFITM10, RHOT2, RPL7, HOMER1, HNRNPDL, TEDC1, SERPINB9, PGP, FKBP5, LY6H, VPS13C, MALRD1, CASP8AP2, RSPO3, PRR18, RFX3, WDR20, WDR74, TOGARAM2, ATP5PF, CANX, STXBP5L, ARHGAP35, CUTA, DLG2, RPTOR, VAMP2, MRPS5, CRTC2, SV2A, H2AZ2, CACNA1C, CDH8, SCO2, JPT2, ZNF34, TNFSF13B, KLHL17, FSTL5, SYN1, SLC3A1, RPL10A, CDH13, ATP5MK, ITGA9, NELL2, GADD45G, ATP5IF1, RUNX1T1, DDIT3, KDM5B, ZNF385D
Column: NIHMS2069122-supplement-7.xlsx-TableS5A-Significant_DE_features_between_ALS-Glia_and_control_L5ET_cells

Genes (1893): RXRA, IMPDH1, NDUFC2, SPATA7, CNTN1, SPEG, CDK6, PPM1K, PNRC2, WDR5, LRRC8B, RPS16, RGL2, KIAA2013, LRRC4B, CSNK1E, QTRT1, BICRA, STARD13, CENPP, RCOR2, GAPDH, PYCR3, HNRNPDL, PEG10, PRRC2A, ATN1, ADAP1, RPS24, KCND2, MMP17, FSAF1, RBM39, IRGQ, RRP8, PCSK1N, REPS2, UBE2D1, SET, SYCP3, CCDC34, TPI1, FHOD3, PHF14, TMEM250, GABARAPL2, WDR36, MTOR, TUBGCP5, CEP170B, NFKBIZ, CATSPER2, SARNP, CDH7, RPL37, EPS15L1, KCNB1, GIT1, ZSCAN23, CTBP1, LPIN1, SELENOW, NPM2, HP1BP3, RGS2, GAP43, TSLIG3A, OCIAD1, STX16, RSRC2, INPPL1, PTPN18, DPY19L1, BBIP1, DR1, CCDC47, MARCHF10, B2M, MAGI2, AKAP13, KRAS, ABLIM2, CDC7, ZMYM2, AEN, DDX17, VDAC2, PA2G4, ARMCX5, INF2, ETV1, RBMS1, RPS23, TTC1, THAP7, CGGBP1, CST3, SLC16A10, NOL7, SPIN1, LUZP2, ACSL3, PUM3, IL7, SEMA7A, ANKRD13D, AVIL, SCAMP1, SYNC, RIC3, H2AZ1, EFR3B, VCP, TMEM144, STRN, TMEM208, NACC1, TUBB2A, CELSR3, ATP1A1, PDZD4, TLL1, ZNF276, PTPN12, MAT2A, WSB1, PABPN1, EIF1B, CCDC148, FRK, NCOR1, GPM6B, INPP5A, AJM1, AKAP19, LEPROTL1, SAT1, CMSS1, TMEM163, LOC102724023, TMEM216, DUS2, SLC35B4, NDUFA8, HPCAL1, NMT1, YBX1, RPS18, PHC1, SNUPN, SIRAL2, GABRA5, TRPC5, BHLHE40, MIGA2, LTB4R, MSMO1, RTN4, RWDD1, GRIK2, SSH3, SLIT2, MAPK8IP3, FGF14, LRRN2, SLC25A3, STK11IP, KLC2, SPATA2L, BAAT, PLXNB2, RPS12, NPHP3, ENY2, CTNNA3, TESPA1, DLG4, CHCHD6, INPP1, RIN1, TMEM231, MXD3, ZNF514, SMYD3, CREB5, KPNB1, GALNT13, SLC35F3, RPL41, ADAMTS13, SLIRP, CBARP, CDV3, BEND7, DCHS1, HSPA1A, MRPS24, CLNS1A, SARAF, TAPBP, CPEB1, NDUFC1, CDIPT, EXTL1, ZNF790, COPS7A, PROM1, SESN3, PDE5A, TRAPPC5, RASGRF2, COL21A1, PNMA3, DIRAS1, RTEL1, ZNF692, TACR1, IDI1, KCNMA1, DNAJC8, LZIC, LPP, INHA, NEB, PLXNA4, SYT12, DNAH10, DVL1, RGN, PEBP1, EPN2, RBFA, APC2, AP2A1, ZNF768, P2RX6, SPATA20, TUBG2, KDM7A, DYNLT3, RPS27A, SGSM1, KLF13, SEPTIN7, HRH3, ELL2, VSTM2L, ARID1B, P3H4, ADRA1B, CHRD, ARFGAP1, PPHLN1, ADGRA1, MICOS10, TMEM242, ZNF844, TSPAN5, PGP, RORA, ZNF566, NLGN4Y, C6orf62, GPC6, FAM76B, HACD4, PSMB6, MDH1, RAB3C, LSM8, PRRG3, TMCC1, ADGRL1, PKD1, MAST1, ZNF184, TCEA1, PPP1R12B, TOMM7, RIPPLY2, NAB2, SLC4A3, CHMP2A, ADCY8, BEX3, SNPH, A2M, B4GALNT4, AP3M2, GPR162, PDE8A, THOC7, CDK5RAP2, LSS, MIF, CLSTN3, FBXW9, PTPRD, SCRT1, ABTB2, PRDX2, TNK2, SSBP4, FBLN7, UBE2J2, GPATCH4, PPP1R42, FAM131A, SLC25A28, DPP4, TMEM177, JCAD, AGTPBP1, HECW1, SLC15A2, TSPOAP1, CDC40, PAK3, RPL36A, MYL12B, SP1, GABRA4, TMEM132A, RPS13, SON, PPFIA3, CTDSPL2, ABCA2, ATP5F1E, BBLN, DNAJB6, CEP15, MACROD2, PCSK7, FGFRL1, ZDHHC21, TMEM129, ERF, REDIC1, GOLGB1, MT-ND5, STRADA, RAB26, RBBP4, PCDHB9, LRPAP1, BBS9, CLK3, RPL8, CCDC14, PDLIM7, ANO8, PRDM10, PDXK, PIGC, TIMM8A, TIMM10B, SBF2, PPP1R12A, ECM1, SPCS3, NDUFB2, KATNB1, CERS5, CD63, C20orf204, LDHB, ZFR2, PCMT1, SH3BGR, LMO4, DNAJC10, YWHAQ, DOK6, GRID2, FTH1, ASPH, DHX29, RPL38, ARHGEF10L, TFAP2E, GSTP1, EPHA5, ZNF587, CELF3, ZFC3H1, TMEM259, LMTK1, KLHL7, ALCAM, ATL1, EML3, RIC1, ITGAV, IFTAP, TUBGCP6, COMMD2, PNMA2, GPC1, HAUS7, SACS, LIMD2, RPS4X, ANGPT2, ANKRD11, PMPCA, KDM1A, PKNOX2, IQSEC1, UQCRB, RGS11, B4GALNT1, NPDC1, INPP5E, ASPNAT, ITPA, THSD4, KIRREL3, ACTB, MMP26, EPB41L5, NDUFB6, VPS52, MID1, ZNF385B, LRCH4, GALNT18, SRP14, TEF, GUK1, KDM4C, ZNF460, RPRD1A, RANBP2, TNRC18, SYNGAP1, AFF2, WDR11, ASPSCR1, STK40, BRSK1, SELENOM, BIN1, PAGR1, LYRM7, BRD7, KPNA6, CBR1, ZNF141, NDUFA11, ADAMTS18, TRMT10C, RPS28, PELI1, PSMD14, RPL11, POGZ, PDE4D, VPS29, SIRPA, ADAMTS10, PCBP4, NAP1L3, TMEM14A, GNG4, AKTIP, DPP8, FBXW4, DCC, PI4KA, CHD5, SRGAP1, PPFIA4, SLC35F2, AGAP2, DDHD1, CCNC, NEFH, NHP2, DPYSL2, PCDH7, SNRPD3, SPNS2, PPP1R37, ACTR1A, VPS13C, CBX1, ADAMTSL2, ARL1, FBRS, P3H2, ATOX1, YEATS4, TUT4, SEMA6D, TOM1, PWWP3A, MED10, SAP18, NPIPA1, MAP1B, OGFOD3, PYGB, CCDC78, CHMP7, RNF185, TPT1, PTPRS, MAX, COX6A1, KIAA0825, NPC2, AAAS, BPHL, BEX4, SH3BP2, PHF8, KLHDC2, TTLL11, ECD, ATPSCKMT, MGAT4A, COPS9, SUCLG1, TAF7, DNAJA4, TLE2, ELF2, SLC30A4, BCR, COX7C, TMSB4X, SNX10, MAPKAPK2, C8orf33, CARMIL1, SLC3A1, PSMD7, RPL17, MTCL3, DVL2, ARMC5, RNF43, NHS, GRID1, ACTR10, PRSS51, ZNF518A, WNK2, ZNF112, ATP5PD, PRKD3, CYB5D1, USP9Y, SLC25A4, RAF1, NXF1, ZNF302, ACTR3B, NCALD, RCL1, GTF2A2, PCTP, LUC7L2, PRPF38A, ZNF516, CDK5RAP3, FHIT, ASH1L, XAB2, FHL2, KCNQ2, LTBP1, TMEM178A, FAM178B, OPTN, DLGAP2, CIRBP, IGSF11, NALF1, ZNG1E, PPID, PPP2R5B, PRKAA1, CAMK2A, ARMC10, SCOC, SGSM3, SGCZ, MRPS18C, INTS7, ZNF138, NDRG4, MDM4, POLR2H, PCDH8, ANKS1B, DDRGK1, STMN2, MAP2K7, CREBRF, COX6B1, SLC9A1, KLHL26, RPL28, LGALS8, DAGLB, SLC30A6, DUSP8, EEF1A2, GGA1, DNM1, BCL2L13, NLGN1, VEGFA, RNASEH2C, ANKUB1, PTPRK, ZNF736, ICE1, TTN, TTC21B, ZDHHC2, KIF26B, ARMCX3, CAPS, RPTOR, TRIM37, FAM135A, SOHLH1, PIGQ, GPS1, SART1, MRPL14, LRRC4C, CACNB2, TM9SF2, RPS8, SNX32, LGR4, TOMM70, RBFOX3, PCSK2, ENC1, ICAM5, CDH26, SRI, RANGAP1, RBM28, VDAC1, PRRT2, NLGN4X, FBXL4, PRKDC, TRPS1, KHDRBS3, NEURL4, NRG1, CNTNAP4, NAP1L4, ZBED11, ITPR1, FANCL, PAN2, CCDC192, MBNL1, C1QTNF4, SLC25A39, ERMN, MARCHF1, EIF3J, ATP6V0C, BDH1, STARD5, VBP1, ITGA4, LYPD1, KRT10, MRPS30, DAW1, GDPD1, COLGALT1, HACE1, NTNG1, RAB3D, ADCY5, ADGRB1, PCED1A, KIF3B, EPB41L4A, NFATC2IP, PKIA, ADAM28, ACAD11, TRPM2, NSF, IGSF8, PJA2, HR, CACNA2D1, PRPF19, FAM81A, GCDH, HSPH1, GLIPR1L2, FZR1, MTDH, FCHSD2, RWDD2B, SLC36A4, GDAP1, CEND1, PFKL, EID1, TMEM191C, GIPC2, SEC62, RTN3, SUPT7L, C6orf120, C3orf80, PKN2, LASP1, PSMA7, PLBD2, EPHX4, BICDL2, KCNK1, TMED5, DMPK, ATP5MC3, STRADB, HSP90AB1, SYNPO2, LEKR1, GABPB2, GCSH, RPL35A, KLHL17, PINK1, WRN, NOL6, PIAS2, SLC75A1, GRIK5, PCDH9, LRTM1, INTS11, PARD3B, JAG2, NPEPL1, CBLN4, NUP188, PRP4K, UBA52, KLHL1, DUSP14, UPP1, VAMP2, PHACTR3, OSBPL7, LARS1, FLNA, CTBP2, PGRMC1, MT3, ADPRS, RTF2, TMOD2, KLF12, STAT6, HIP1R, MTREX, IGFBPL1, BTG3, SERPINB8, PROS1, SYT7, DDX23, POLDIP3, NRDC, GTF3C6, QDPR, CNTN5, CACNA1H, PDIA2, SCN3A, ACSS3, ARK2N, MYO5A, CYP51A1, SLC38A1, TMEM203, ELAPOR1, TYW5, IL1RAPL1, SPG7, TMF1, CPLX1, VASH2, RNF44, UBB, PTRHD1, IFT27, COX4I1, NICOL1, RPL18A, SMARCE1, SLC25A41, RALB, STK25, CDC50A, PTPRN2, STAT4, ACKR1, SEZ6L2, ATP10A, VSNL1, BRF1, CNKSR3, TMEM44, BOD1, HHAT, AIFM3, MLXIPL, ARIH2, CTSD, MBNL2, HCN2, EPHA4, PTCHD4, CYP46A1, NAALAD2, DXO, BAIAP2, SYN3, SNRNP70, MT-ND6, KIAA0319, ABCB1, PCDH11X, METTL9, NRBP2, ARL3, RPL37A, ZNF84, SOX5, ITM2B, GPR22, VGF, PPP1R12C, MYL5, SSTR3, ATAD3B, UBXN6, SLC71A2, GAA, FANCG, RFX2, TOMM20, STK3, RPL7, ELOB, TAF4B, ZNF551, MICU3, GRIA4, CCS, PXMP2, PATJ, BRK1, CCDC24, LRP8, EME2, PIGP, NDUFB10, PRKAG2, LAMP2, GABRD, RASA2, SNRPE, ITPRID2, RIPOR1, CHN1, KITLG, COXFA4, DGKG, PLOD2, BMP1, LASP1NB, ATXN1, PLA2R1, MMP15, ZNF385D, RPL13, B3GALNT1, CHKB, ATP13A1, HSPA12A, NISCH, ZMAT1, EPB41L3, GRAMD4, RALBP1, RFPL2, LRRIQ1, FIG4, RPS6KA2, FKBP8, DMAP1, HEATR3, SLC38A11, COL12A1, SPOCK3, NPAT, CRB2, LMTK3, APBB3, SAP30, DPY19L2, LIMCH1, TMEM117, MCHR1, SPON2, GDF10, VARS2, ACAP3, ARHGEF33, THOP1, CWC22, CYCS, MRPL51, EYA4, BTBD10, UCN, GBA1, COX5A, REPIN1, C1QL3, NSUN2, RBFOX1, TGFBR1, ABCC5, RNLS, CC2D1A, RTF1, TPRG1, ZDHHC18, LONRF1, ZYX, ARSA, CYP3A43, COA3, IARS1, CREB3L2, STMN3, AGGF1, MXI1, ZNF737, KIAA1217, TMEM120B, SERPINH1, PDE3A, TRNT1, MPC1, RPL6, TUBA1B, RARRES1, RAB40C, CTDSP2, NR3C2, CRACDL, RECQL5, UBALD1, JTB, ZNF365, ZC3H13, DLG1, RPL7L1, MYO1E, SMIM19, TRIM33, ASGR1, SEC31A, TCF4, SMIM10L1, CDH20, SEMA6B, MDGA2, RPS15A, RPL3, ZNF441, GON7, KCNIP4, SEL1L3, TMEM35A, FAM110B, MIDN, PLEC, DDX51, CCDC174, SATB1, CLIP3, MGLL, SEZ6, HMGCR, DKK2, GOLGA4, PTPRM, TRIM9, TUBA1A, ZNF555, FN3K, PLP1, VEGFD, GTF2H2, ANK1, DSTN, CCK, PSMA3, PAN3, RABAC1, SVOP, CAMK2N1, PSME2, SHC3, MSRA, YPEL1, GRIN1, JUN, PPFIBP2, ANKRD36B, VSTM2A, MRPS16, KIF3A, SETD4, CCT4, RPL21, RHPN1, NDUFAF8, PCDH11Y, NDUFB3, SAP30BP, ZNF699, ARAP1, ZFPM2, GAB2, PTMA, SRRM3, ADAM7, RHOT2, NIT1, GNA14, NEDD8, ATP5MK, TIA1, PPOX, AP1B1, HSBP1L1, NPIPB11, HSPA4L, ANKRA2, RBBP7, C1orf54, FILIP1L, OARD1, HAGH, CES4A, SGTA, MICAL1, CEBPZOS, DCUN1D2, TBC1D20, SSR1, CCDC88A, SSTR2, SLC29A2, VSTM2B, GOLGA7B, COL7A1, KANSL1L, F5, RAD9A, SCAPER, BCL2L14, SUMO1, RAP1GAP, PPP5C, LIME1, LDLRAD3, TAFA5, IFT46, STX12, PDCD7, RPL22, USF2, ADAM11, LGI4, AP1G2, PACRG, OXA1L, RINT1, PITPNC1, SARS1, ERBIN, PTPRU, CHGB, TMEM232, SPRY1, POLR3A, PSMB1, SORCS2, BIRC6, P4HA3, TNNC2, ZNF189, KAZN, TUBGCP2, GRM8, NDUFAB1, TMSB10, MAP9, C18orf32, MAST3, TRPM4, RPL26, MYCBP2, RO60, UMAD1, ADAM12, ASIC3, UBE2V2, ZNF565, APBB1, TAF1C, BACH2, STRN4, PIK3R1, SLC25A21, NBPF1, SRGAP2, RPL5, NPIPA2, RPS14, SLC12A5, CSNK2A2IP, SBF1, RBCK1, GPI, GSTO1, SLC9A6, COL16A1, GLS, ODC1, PACS2, NDUFA9, IGSF21, RTCB, CCDC62, CDH8, SYT3, SOWAHA, CNTNAP5, EXD3, ENGASE, VPS36, CNNM1, HOOK2, SYMPK, PTOV1, HBA1, FBXO32, CISD1, SEMA5A, KCNC3, PNMA6F, NDUFA13, TRABD, YWHAB, UBQLN1, DDX60L, SMPD4, GIPC1, REEP1, ARL4A, PCDHB12, RHOQ, ZNF285, ARRDC1, FBXO44, HSD17B4, REXO1, ANK2, TMEM179, NDUFA12, ARFRP1, PCSK6, BRAT1, UTP18, EDC4, SELENOS, SNRPB2, MMP16, PGM2L1, RASSF8, XKR4, UBAP1L, AGAP3, DEPTOR, ASB6, AFG2A, PTPN23, OSBPL6, UQCRH, SOX12, HERC2, SCG3, STAC2, PAFAH1B1, RIIAD1, CACNG8, LINC02798, PPIP5K2, ORC3, NFATC3, ARL14EP, SOD1, NRSN1, RBM48, IFITM10, RAB14, DDX24, ZBTB41, ATP5MJ, GLRX2, RPE, LTBP4, MT1X, SLC25A5, RPL27, SERF2, PRMT6, RCN2, RLIG1, PITPNM2, RPL35, ESRRA, ZNF780A, IER5, LENG8, PER1, MRPL35, CPNE1, TIMM17A, KCNH3, TMEM151B, NKAIN3, ZNRF2, PPFIA1, PDHB, AFG1L, RUFY1, ARMH3, ARHGAP20, CEBPZ, AGAP4, INSYN2B, SCAMP5, FOXK2, SLC37A4, FASTK, EIF2S2, GRIP1, C21orf58, NSA2, PTCH2, GOLGA2, ARPP19, RAB3GAP1, MRPS7, DAZAP1, FPGT, MBTD1, PDE4B, ESYT2, CDH12, PSMD8, MAN2C1, ZNF783, PHYHIP, SDHAF4, NDUFB5, IGFL4, ABI3BP, TXLNA, YWHAH, PARP1, CFAP91, RPL9, SELENOH, BTNL9, ATP13A2, NHSL3, LYNX1, PDC, ATP6V1D, RAB11FIP3, TMEM191B, SUPT20H, SBK1, LY6G5B, HS6ST2, RFXAP, TARS3, DELE1, CFTR, NELL1, TRIM5, FAM3C, STX1A, PLEKHA8, CARD19, RPS6KA4, BRD4, GDI2, RAPGEF6, AP2S1, RPS7, PLEKHM3, BRD9, GOLGA8B, CRTC2, SLC43A1, ZNF449, PIR, ULK3, GRM5, FREM1, ZC3H15, SYNGR1, RPS26, ZNF771, APOE, EBF4, SIRT3, CNOT6L, FER, TRIP4, E2F6, TMEM147, MT-ATP8, DUSP6, CTSB, DOCK3, LDHA, VWC2L, STAU2, GSR, MEGF9, BBS2, JADE1, BOLA3, RBBP8, NLRX1, NEFM, MED15, C2orf72, PALM, HTATSF1, EMC3, SGSM2, VDAC3, AKT1, KMT5C, CCDC126, RPS21, UAP1L1, MMS22L, REEP5, LMF2, ARMC1, ARGLU1, SPCS2, ZNF681, BBC3, CCNYL1, ADAMTSL3, ABCA3, PLCH1, CPSF7, CNTN6, PRMT2, IPO9, SRPK1, TXNL4A, NOL4, RASGRP3, P3H3, SCX, KLHL32, LRFN5, TMT1B, ACVR1B, MAPK13, PRR36, ADD3, NOTCH2, MT-ND4L, LDB2, TACC1, WDR18, MAP1A, MAP2K3, CDH18, PUS1, COX7A2, TWIST2, TMEM175, ACACA, AKAP8L, FANCB, NOVA1, OGDHL, ZNF680, EPDR1, CLMP, SVIP, HSPA2, KCNC2, RPL19, WBP2, SCG5, RAB4A, SGIP1, P2RY14, ARRB2, RPS3A, RPL39, LDOC1, DIPK1B, ANKRD36C, POMP, CCT5, MIB2, KNOP1, CALM1, IGLON5, PIDD1, PHLDB3, TP53RK, RING1, SYBU, ESRRG, MTFR1L, RAB2A, CDC23, CARMIL3, ELOVL5, DBNDD1, HCCS, CDK5R2, AGAP6, DENND5A, ADAM22, VWA5B2, NSD3, CISD2, RNF157, KIF27, RAN, KMT2C, DYNC2I1, CSRNP1, LSM12, KCNT1, DCDC1, TCIM, HID1, ZSWIM7, WDR37, PARK7, POU3F3, ABCA7, DSCAML1, GRPEL1, PSMD12, DBN1, ABCB6, EIF3A, ACBD4, TNNI3K, CACNA1A, SLC6A17, GPC5, KLKB1, CLASRP, UBE2E2, TMEM107, IFNAR1, ZNF250, MRPL57, HSP90AA1, PILRA, COBL, MISFA, UQCRQ, FIS1, SMIM43, NAA10, NDUFA2, TTC12, SAMD4A, TYW3, STYXL1, ABCG1, RAPGEF5, SCRN2, TTC14, GPHN, CHMP3, ZNF208, DPP10, MYRFL, EYS, DNMBP, UQCR11, PARVA, LRMDA, ROCK2, PRAG1, CNST, ATP6V1F, SPTBN4, PTPRA, MGAT4B, PNISR, DTNA, SLC45A2, GOPC, INSR, PRIM1, NPPC, NUCLEOLIN, ACHE, KCNMB2, COL6A1, MCFD2, NUP107, DNAJA1, IFT81, ZNF264, ATP5ME, BEX2, SYT4, JKAMP, SEPTIN2, PEX5L, BNIP3, CALM2, MICA, RNFT1, ATOSB, TLE5, REXO2, DCLK2, ARHGAP29, ATP5PF, ADAMTS19, TMEM265, RPL36AL, MED23, ARLN, LEO1, BTBD9, CLU, NDUFS5, OGFR, WWP1, BLTP1, SF3B4, EDC3, CCDC85B, TBC1D9, TNIK, MIA2, CSKMT, CELSR2, SCNM1, KIAA0930, RAPGEFL1, TCEAL9, STRC, FAIM2, MPP4, PARP6, NIN, ARFGEF3, TRIM73, ITGBL1, NRG3, MRPL55, PTBP1, FGF17, CCDC88B, NDUFB8, USP2, LPCAT4, MAP3K5, RNMT, FAM204A, TBKBP1, HMGXB4, MAML2, GREB1L, CADPS2, DGKZ, GJA9, SESN2, CHTF18, GPR158, RPS15, OR2M3, FBXL17, CLEC2L, TMEM145, ATXN7L3B, TAX1BP1, HSF4, GLDC, PHKG2, KIF5A, TNFRSF25, CLEC11A, PDZRN4, TDRD6, NAA80, NCKIPSD, RPL32, SH3BGRL, TRUB1, ROGDI, GDI1, EGR1, PSIP1, MCU, TMEM258, BAALC, KATNAL1, STAT1, RPL24, SCN1B, COX5B, PANK4, RFK, NAALADL2, STX1B, COX7A1, ACADVL, RB1CC1, ZNF708, ACOT13, GAS6, TLCD3B, ARHGEF4, FOXP1, LGALS1, HINT1, ARSB, FTL, LRFN2, COX6C, THSD7A, GRK2, ENPP5, BNIP2, SCNN1D, LDB3, PRMT3, ENPP2, COG6, ING2, NMRK1, C20orf96, AGRN, SLC27A1, CORO6, AGBL1, USP16, CERS1, CLIP2, NALCN, DUSP1, CARM1, PRPF39, METTL8, TUB, KGD4, CPT1B, PAIP2, CORO1B, PICK1, ELOF1, NKTR, HSPA8, SDK1, LRBA, HAPLN4, DOK4, PTPRG, SEMA6C, MICALL2, MAPK9, KIFC2, SRGAP3, KCNJ3, ULK4, SLC25A36, REEP2, KCTD16, CKMT1B, SPARCL1, PSPH, RPL34, IRF2BP2, ZNF770, TMX1, RPL14, NOXA1, SEC61A2, ISCA1, SCG2, MYDGF, GMEB2, SCFD1, PCNT, PLD3, CUL2, HPCAL4, MGST3, OTUD3, ARHGAP10, PDE7B, RALYL, BCL11A, DPM1, UBQLN4, PRDX1, ATP1B1, WWC2, MEN1, MEF2C, PTRH2, RDH14, CLCN7, ARMCX4, RYR3, KDM5D, ADSS2, SSBP1, PIN4, SYNJ1, THY1, KCNAB2, ZNF75A, GNAL, CDK10, OSBPL1A, METAP1D, ECHDC2, CDK9, KDM5A, UGGT2, TMEM120A, ZNF547, UNC5D, NCOA7, CTTN, RAVER1, ASTN2, AGAP9, PIANP, MTMR11, ARC, RIMKLA, ITPR2, RCOR1, BRICD5, RPLP1, DNAJB2, KCTD8, HUS1, RAB18, RPL12, TWIST1, USF1, HECTD2, SLC7A8, MTAP, TBC1D24, SHC2, GNG3, AMOTL1, DDX31, DGKI, AOPEP, PACRGL, ATF4, INTS14, SCN7A, PRPF31, PTPDC1, RPL23A, RPS19, SEMA4C, TXN, PRXL2A, BRSK2, ZPBP, RHBDD3, KRT31, TMEM183A, SCN9A, CCSER1, UQCRFS1, GBA2, NACA, TENM2, RPL36, SYNE1, SUFU, PXDNL, DYNC1H1, INPP4B, NDUFS6, GP1BB, PCF11, LACC1, NEFL, SRSF7, SPAG16, WWOX, CREB1, RNF38, ZDHHC11B, USP33, TK2, VAMP1, TMEM59L, FRMPD4, NETO2, RPL7A, MTRFR, STMN1, ENO2, LGI3, MTLN, NRXN3, ASXL3, KLHL23, TAFA2, UBE3A, ASPM, ADGRB2, EGR3, MSI2, RRP15, ERLEC1, RBMS3, GLI4, CD151, ZDHHC15, SQLE, ZNF226, EIF2B4, PKDCC, DDX18, ABCC4, PHF1, CCNI, SOX6, RALGAPA1, FGF12, TMCO1, PLEKHA6, SUPT3H, DTD1, ABL1, COL18A1, DNAJB4, ATP5MC1, BIN3, TMEM161A, CCDC22
Column: NIHMS2069122-supplement-7.xlsx-TableS5C-Significant_DE_features_between_ALS-Ox_and_control_L5ET_cells

Paper: PMC12011103 (part 3 of 6)
